Gene lists read by software from the paper's tables and supplementary files (Rummagene). Names were converted to human gene symbols, whatever the organism studied; row order is not kept.

Genes (8): C3, C5, C4A, C6, C7, C9, C12orf57, C2
Column: fpsyg-13-943907.nxml--Unnamed_0
Caption: of which with respect to the categorization criteria of the articles is shown in **Table 3**  Initial and final cluster centresC1C2C3C4C5C6C7C8C9C10

Paper: PMC9354046
